Paper: PMC4550826
Source: Rummagene, which extracts columns of genes from supplementary tables. Genes are given as human symbols even where the study used another organism, and not in the table's order.

Column: supp_ddv252_ddv252supp.docx-4-Locus
Caption: Supplementary Data
Genes (5): ACYP2, CTC1, NAF1, RTEL1, ZNF208

Column: ddv252.nxml--Locus
Caption: showing genome-wide significant associations (P < 5 × 10−8) with TL in GWA studies (19–**2**)  Characteristics of genetic variants associated with TL as reported in prior GWA studiesTERCTERTNAF1OBFC1PXKZNF208RTEL1ZNF676CTC1ACYP2
Genes (9): ACYP2, CTC1, NAF1, PXK, RTEL1, STN1, TERT, ZNF208, ZNF676
